Paper: PMC7961017 (part 1 of 2)
Gene lists read by software from the paper's tables and supplementary files (Rummagene). Names were converted to human gene symbols, whatever the organism studied; row order is not kept.

Column: 41467_2021_21928_MOESM4_ESM.xlsx-NAIVE_FIGURE_2-GeneSymbol
Genes (404): ABLIM1, ACTB, ACTR2, ADGRE5, ADGRG1, AHNAK, AKAP13, AKNA, ALOX5AP, ANP32B, ANXA1, ANXA6, APOL6, ARF1, ARF6, ARHGAP25, ARHGAP30, ARHGDIA, ARL4C, ARL6IP1, ARL6IP5, ARPC1B, ARPC2, ARPC4, ATM, ATP2B4, ATP5PO, ATP6V0C, B2M, BCL11B, BCL2, BIN2, BRD2, BTF3, BTN3A2, C12orf57, C12orf75, C1QBP, CALM1, CALR, CANX, CAP1, CAPN2, CAPNS1, CAPZA1, CAST, CCL4, CCL5, CCNL1, CCR7, CD164, CD2, CD247, CD27, CD47, CD52, CD53, CD55, CD63, CD69, CD74, CD81, CD8A, CD8B, CD99, CFL1, CFLAR, CHCHD10, CLEC2B, CLIC1, CLK1, CNOT6L, COMMD6, COX4I1, COX7C, CRIP1, CST7, CTBP1, CTSC, CTSD, CTSS, CTSW, CXCR4, CYBA, CYRIB, DDX3Y, DEK, DGKA, DHRS7, DIAPH1, DNAJB1, DUSP1, DUSP2, EEF1A1, EEF1B2, EEF1G, EEIG1, EFCAB14, EFHD2, EID1, EIF1, EIF2S3, EIF3E, EIF3H, EIF3L, EIF4EBP2, EIF4G2, EMB, EZR, FAU, FBL, FCMR, FGFBP2, FKBP11, FLNA, FLT3LG, FNBP1, FOS, FOXP1, FTH1, FYN, GABARAPL1, GAPDH, GATA3, GBP5, GIMAP1, GIMAP2, GIMAP7, GLIPR1, GNA13, GNAI2, GNB1, GNG2, GNLY, GSTP1, GUK1, GZMA, GZMB, GZMH, GZMK, H3-3B, HCST, HERPUD2, HMGB2, HMGN4, HOPX, HSP90AA1, HSP90B1, HSPA5, ID2, IDS, IER2, IFI16, IFITM2, IKZF3, IL10RA, IL2RB, IL2RG, IL32, IL6ST, IQGAP1, IQGAP2, IRF1, ITGA4, ITGAL, ITGB2, JUN, JUNB, JUND, KIF5B, KLF6, KLRD1, KLRG1, LCP1, LDHA, LDHB, LDLRAP1, LEF1, LEPROTL1, LGALS1, LITAF, LRRFIP1, LTB, LYAR, MACF1, MAL, MAP1LC3B, MAPK1, MAPK1IP1L, MBP, MDFIC, MSN, MT2A, MYBL1, MYH9, MYL12A, MYL12B, MYL6, NACA, NAP1L1, NDFIP1, NELL2, NFATC3, NFKBIA, NHERF1, NKG7, NOP53, NOSIP, NPM1, NR3C1, NSA2, NUCB2, OAZ1, P2RY8, P4HB, PABPC1, PARP8, PASK, PCED1B, PDE3B, PDE7A, PFDN5, PFN1, PIK3IP1, PIK3R1, PIP4K2A, PLAAT4, PLEK, PPIB, PPP1CA, PPP1CB, PPP1R12A, PPP1R18, PPP2R5C, PRDM1, PREX1, PRF1, PRKCB, PRKCH, PRNP, PSAP, PSMB10, PSMB3, PSMB9, PSME1, PTBP3, PTP4A2, PTPRC, PTPRCAP, PXN, RAB27A, RAB29, RACK1, RAP1B, RBM38, RBM39, RFLNB, RGS1, RGS10, RHOA, RNF125, RNF213, RORA, RPL10, RPL10A, RPL11, RPL12, RPL13, RPL14, RPL15, RPL18, RPL18A, RPL19, RPL22, RPL23, RPL23A, RPL24, RPL26, RPL27, RPL27A, RPL28, RPL29, RPL3, RPL30, RPL31, RPL32, RPL34, RPL35, RPL35A, RPL36, RPL37, RPL37A, RPL38, RPL4, RPL5, RPL6, RPL7, RPL7A, RPL8, RPL9, RPLP0, RPLP1, RPLP2, RPS10, RPS11, RPS12, RPS13, RPS14, RPS15, RPS15A, RPS16, RPS18, RPS19, RPS2, RPS20, RPS21, RPS23, RPS24, RPS25, RPS26, RPS27, RPS27A, RPS28, RPS29, RPS3, RPS3A, RPS4X, RPS5, RPS6, RPS7, RPS8, RPS9, RPSA, RPSA2, RSL1D1, RUNX3, S100A10, S100A4, S100A6, SAMD3, SARAF, SAT1, SATB1, SCP2, SEC61B, SELENOH, SELL, SEPTIN6, SEPTIN7, SH3BGRL3, SH3KBP1, SLC2A3, SPCS3, SPN, SRGN, SRRM2, SRSF2, SRSF7, SSBP4, ST13, SUB1, SUN2, SYNE1, SYNE2, TAGLN2, TAP1, TAPBP, TCF7, TENT5C, TERF2IP, TGFBR2, TGFBR3, TLN1, TMBIM6, TMED10, TMEM123, TMEM50A, TMEM59, TMSB4X, TMX4, TNFAIP3, TNFRSF1B, TOMM7, TPT1, TRABD2A, TSC22D3, TUBA1B, TXNIP, UBA52, UBB, UBC, UHMK1, UQCRB, UXT, WDR1, WDR26, WIPF1, WNK1, YPEL5, YWHAZ, ZBTB38, ZBTB44, ZFP36, ZFP36L2

Column: 41467_2021_21928_MOESM4_ESM.xlsx-CYTOTOXIC_FIGURE_2-GeneSymbol
Genes (362): ACTB, ACTN4, ADCY7, ADD1, ADGRE5, ADGRG1, AHNAK, AKAP13, AKNA, ANP32B, ANXA1, ANXA2, ANXA6, APMAP, APOBEC3G, APOL6, ARF1, ARF6, ARHGAP25, ARHGAP30, ARL4C, ARL6IP1, ARL6IP5, ARPC2, ARPC4, ARPC5, ARRB2, ATP2B4, B2M, BCL11B, BIN2, BIRC3, BTF3, BTN3A1, BTN3A2, C12orf75, C1orf21, CALM1, CALR, CAP1, CAPN2, CAPNS1, CAST, CCL4, CCL5, CD164, CD2, CD247, CD300A, CD3D, CD3G, CD52, CD63, CD69, CD81, CD8A, CD99, CDC25B, CFL1, CFLAR, CLEC2B, CLIC1, CNN2, COMMD6, COTL1, COX7C, CRIP1, CSK, CST7, CTBP1, CTSC, CTSD, CTSW, CX3CR1, CXCR4, CYBA, CYFIP2, CYLD, CYRIB, DBI, DGKA, DHRS7, DIAPH1, DUSP1, DUSP2, EEF1A1, EEF1B2, EEF1G, EEF2, EFHD2, EIF3E, EIF3H, EIF3L, EIF4EBP2, F2R, FAU, FBL, FCGR3A, FCMR, FCRL6, FGFBP2, FGR, FLNA, FLT3LG, FOS, FOXP1, FXYD5, FYB1, FYN, GABARAPL1, GAPDH, GNAI2, GNB1, GNG2, GNLY, GSTP1, GZMA, GZMB, GZMH, GZMK, HCST, HINT1, HOPX, HSP90AB1, HSP90B1, ID2, IDS, IFI16, IFITM2, IKZF3, IL2RB, IL2RG, IL7R, IQGAP1, IQGAP2, IRF1, ITGAL, ITGB2, ITGB7, JUN, JUNB, KCNAB2, KLF6, KLRD1, KLRG1, LBH, LCP1, LDHB, LEF1, LEPROTL1, LGALS1, LITAF, LRRFIP1, LSP1, LTB, MACF1, MAF, MAPK1, MATK, MBP, MCUB, MLLT6, MSN, MYBL1, MYH9, MYL12A, MYL12B, MYL6, MYO1F, MYO1G, NACA, NAP1L1, NCK2, NDUFB7, NELL2, NFATC2, NFATC3, NHERF1, NKG7, NOSIP, NPM1, NSA2, OAZ1, OPTN, P4HB, PABPC1, PAG1, PARP8, PFDN5, PFN1, PIK3IP1, PIK3R1, PIP4K2A, PLAAT4, PLAC8, PLEK, PLP2, PPIB, PPP1CA, PPP1R18, PPP2R5C, PRDM1, PREX1, PRF1, PRKAR1A, PRKCB, PRKCH, PRSS23, PSAP, PSMB9, PTP4A2, PTPN12, PTPN4, PTPRC, PTPRCAP, PXN, PYHIN1, RAB27A, RAB29, RAC1, RAC2, RACK1, RAP1B, RAP2A, RAP2B, RAPGEF1, RASSF1, RGS1, RGS10, RHOA, RNF166, RNF213, RPL10, RPL10A, RPL11, RPL12, RPL13, RPL13A, RPL14, RPL15, RPL18, RPL18A, RPL19, RPL22, RPL23, RPL23A, RPL24, RPL26, RPL27, RPL27A, RPL28, RPL29, RPL3, RPL30, RPL31, RPL32, RPL34, RPL35, RPL35A, RPL36, RPL37, RPL37A, RPL38, RPL4, RPL5, RPL6, RPL7, RPL7A, RPL8, RPL9, RPLP0, RPLP1, RPLP2, RPS10, RPS11, RPS12, RPS13, RPS14, RPS15, RPS15A, RPS16, RPS18, RPS19, RPS2, RPS20, RPS21, RPS23, RPS24, RPS25, RPS27, RPS27A, RPS28, RPS29, RPS3, RPS3A, RPS4X, RPS5, RPS6, RPS7, RPS8, RPS9, RPSA, RPSA2, RSL1D1, RUNX3, S100A4, S100A6, S1PR5, SAMD3, SARAF, SATB1, SCP2, SELL, SELPLG, SEPTIN6, SEPTIN7, SERP1, SH3BGRL3, SIGIRR, SLAMF7, SMDT1, SPN, SPON2, SRGN, SSBP3, SSBP4, STK10, STOM, SUN2, SYNE1, SYNE2, TAB2, TAP1, TAPBP, TBCB, TBX21, TCF7, TGFB1, TGFBR3, TLN1, TMEM123, TMEM50A, TMEM59, TNFAIP3, TNFRSF1B, TPT1, TRABD2A, TTC3, UBB, UBC, UBL3, UCP2, UHMK1, UXT, WDR1, ZAP70, ZBTB38, ZBTB44, ZBTB7A, ZEB2, ZFP36L2, ZNF683

Column: 41467_2021_21928_MOESM4_ESM.xlsx-Transitional_memory__FIGURE_2-GeneSymbol
Genes (19): ADGRG1, CCL5, COTL1, DUSP1, FGFBP2, FOS, GNLY, GZMB, GZMH, GZMK, LEF1, LGALS1, LYAR, NFKBIA, NOSIP, PRF1, TNFAIP3, TOB1, ZFP36

Column: 41467_2021_21928_MOESM4_ESM.xlsx-Memory-Like_FIGURE_2-GeneSymbol
Genes (186): ADGRE5, ADGRG1, AKNA, APOL6, ARL4C, ARPC5, B4GALT1, BCLAF1, BTG1, BTG2, CCL4, CCL5, CCNL1, CD52, CD69, CD74, CD81, CD84, CLDND1, CLEC2B, CLK1, CMC1, CNOT6L, CREM, CRIP1, CST7, CXCR4, DDX24, DDX3X, DDX3Y, DNAJB1, DUSP1, DUSP2, EEF1B2, EEF1G, EIF1, EIF3E, EIF3H, EIF3L, ELF1, EML4, ENC1, EZR, FGFBP2, FLT3LG, FOS, FTH1, FYN, GABARAPL1, GBP5, GIMAP4, GIMAP7, GNA13, GNLY, GZMA, GZMB, GZMK, H3-3B, HERPUD1, HMGB2, HSP90AA1, HSPA5, ID2, IDI1, IER2, IL2RB, IL7R, IRF1, ITGA4, JOSD1, JUN, JUNB, JUND, KLF6, LBH, LDHB, LEF1, LGALS1, LITAF, LTB, LYAR, LYST, MAF, MAPK1IP1L, MCL1, METRNL, MIDN, MYBL1, NAA50, NACA, NAP1L1, NDFIP1, NFKBIA, NIN, NKTR, NOSIP, NR4A2, P2RY8, PARP8, PDCD4, PDE4D, PIK3R1, PLEKHA2, PPP1CB, PPP1R15A, PRKCH, PTGER4, PTP4A1, RACK1, RBM38, RBM39, REL, RGS1, RGS10, RNF125, RNF19A, RPL10, RPL10A, RPL11, RPL12, RPL13, RPL14, RPL18, RPL18A, RPL19, RPL22, RPL28, RPL29, RPL31, RPL32, RPL34, RPL36, RPL4, RPL5, RPL7, RPLP0, RPLP1, RPS12, RPS13, RPS14, RPS16, RPS18, RPS23, RPS26, RPS28, RPS3A, RPS4X, RPS5, RPS6, RPS8, RPS9, RUNX3, SAT1, SELENOK, SELL, SH2D1A, SLC2A3, SRGN, SRSF2, SRSF7, STK17B, SURF4, SYNE1, SYNE2, TC2N, TCF7, TENT4B, TENT5C, TERF2IP, TMEM123, TNFAIP3, TOB1, TPT1, TSC22D3, TUBA4A, TXNIP, UBC, UCP2, UTRN, VIM, YPEL5, ZBTB1, ZBTB38, ZFP36, ZFP36L2, ZNF331

Column: 41467_2021_21928_MOESM4_ESM.xlsx-Naive_GATA3_FIGURE_2-GeneSymbol
Genes (142): ACTB, ADGRE5, ADGRG1, AKNA, ANXA1, ARHGAP15, ARID5B, ARL4C, ATM, ATP8B2, BIRC3, C12orf75, C1orf162, CCL4, CCL5, CCND2, CCNL1, CD247, CD6, CD74, CD81, CD8A, CLEC2B, CLEC2D, COTL1, CRIP1, CST7, CTSC, CTSW, CYBA, CYLD, CYRIB, DUSP1, DUSP2, EEF2, EFHD2, ERAP2, EVI2B, FAM107B, FGFBP2, FLNA, FLT3LG, FXYD5, FYN, GATA3, GLIPR1, GNG2, GNLY, GPR183, GSTK1, GSTP1, GZMA, GZMB, GZMH, GZMK, H3-3B, HCST, IKZF3, IL2RB, IL7R, IRF1, ITGA4, ITGAL, ITGB2, JUN, JUNB, KLRD1, KRT1, LBH, LDHB, LGALS1, LITAF, LTB, LYAR, MAL, MAP3K1, MDFIC, MYBL1, NFKBIA, NHERF1, NKG7, NOSIP, OGA, OGT, PAG1, PARP8, PLAAT4, PLAC8, PLP2, PPP2R5C, PRF1, PRKCB, PRKCH, PRMT2, PTGER2, PTP4A2, PTPRC, PXN, RAB27A, RAB29, RAP1B, RBM38, RBM39, RGCC, RNF213, RPL11, RPL13A, RPL28, RPL34, RPL36, RPL39, RPL8, RPLP0, RPLP1, RPS12, RPS4Y1, RPS8, RPSA2, RUNX3, S100A10, S100A11, S100A4, SELL, SMDT1, SORL1, SRGN, SRSF7, SSBP4, STK17A, STT3B, SYNE1, TAB2, TAGLN2, TCF7, TGFBR3, TIMP1, TMEM123, TOB1, TPT1, VIM, ZBTB44, ZFP36

Column: 41467_2021_21928_MOESM4_ESM.xlsx-Naive_JUN-FOS_FIGURE_2-GeneSymbol
Genes (178): ACTB, ADGRE5, ADGRG1, AHNAK, AKNA, ANXA6, APOL6, ARHGAP15, ARHGAP30, ARPC2, ARPC4, B2M, BCL2, BIN2, BIRC3, BTG2, C12orf75, CALR, CAP1, CAPNS1, CAPZB, CCL4, CCL5, CCNL1, CD164, CD2, CD247, CD3G, CD63, CD69, CD74, CD81, CD8A, CD99, CFL1, CITED2, CLEC2B, CLIC1, CST7, CTBP1, CTSC, CTSW, CXCR4, CYBA, CYLD, DUSP1, DUSP2, EEF1A1, EFHD2, EIF3E, FGFBP2, FLNA, FLT3LG, FOS, FOSB, FOXP1, FTH1, FXYD5, FYN, GADD45B, GATA3, GIMAP4, GNAI2, GNG2, GNLY, GPR183, GSTP1, GZMA, GZMB, GZMH, GZMK, HCST, IER2, IER5, IFITM2, IKZF3, IL2RB, IL7R, IRF2BP2, IRS2, ITGAL, ITGB2, JUN, JUNB, JUND, KLF2, KLF6, KLRD1, LBH, LCP1, LDHB, LEF1, LEPROTL1, LGALS1, LITAF, LSP1, LTB, LYAR, MAL, MSN, MYBL1, MYL12B, MYL6, NAP1L1, NELL2, NFKBIA, NFKBIZ, NHERF1, NKG7, NOSIP, NR4A2, NSMCE3, PAG1, PASK, PFN1, PIK3IP1, PIP4K2A, PLAAT4, PLAC8, PLP2, PPP1CA, PPP1R15A, PPP1R18, PPP2R5C, PRF1, PRKCH, PSAP, PSMB9, PTGER4, PTP4A2, PTPRC, PXN, RAB27A, RAB29, RAC2, RAP1B, RGCC, RNF213, RPL10, RPL4, RPL8, RPLP0, RPLP1, RPS16, RPS18, RPS26, RPS4Y1, RPS8, RPSA, RUNX3, S100A4, SARAF, SATB1, SELL, SH3BGRL3, SLC2A3, SRSF7, SSBP4, SUN2, SYNE1, SYNE2, TAB2, TAP1, TAPBP, TCF7, TGFBR3, TLN1, TMEM123, TNFAIP3, TOB1, TPT1, TSC22D3, TUBA1A, VIM, YPEL5, ZBTB44, ZFP36, ZFP36L2

Column: 41467_2021_21928_MOESM4_ESM.xlsx-Activated-EM_FIGURE_2-GeneSymbol
Genes (294): ACTB, ACTG1, ACTN4, ACTR2, ACTR3, ADGRE5, ANXA2, ANXA5, ANXA6, APOBEC3G, APOL6, ARHGAP30, ARL6IP1, ARPC1B, ARPC2, ARPC3, ARPC4, ARPC5, ARPC5L, ATM, ATP2B4, ATP5F1A, ATP5MC3, BUD31, C12orf75, CALM3, CALR, CAP1, CAPN2, CAPZA1, CAPZB, CASP4, CCL4, CCL5, CD2, CD48, CD52, CD74, CD81, CD84, CD99, CDC25B, CDK2AP2, CFL1, CLEC2B, CLIC1, CMC1, CNN2, CORO1A, COTL1, COX5A, COX8A, CRIP1, CSK, CST7, CTSC, CTSS, CXCR4, CYRIB, DBI, DEK, DERL1, DOCK8, DUSP1, DYNLL1, EEF1A1, EEF1B2, EEF1G, EZR, FAU, FCRL6, FERMT3, FGR, FLNA, FLT3LG, FOS, FOXP1, FXYD5, GAPDH, GBP1, GBP2, GBP4, GBP5, GNAI2, GNG2, GNG5, GSTP1, GZMA, GZMB, GZMH, GZMK, HDAC1, HMGB2, HOPX, IDH2, IFI16, IKZF3, IL2RB, IL32, IL7R, IQGAP1, IRF1, ISG15, ITGAL, ITGB2, ITGB7, ITM2A, JUNB, KLRD1, KLRG1, KRAS, LASP1, LBR, LCK, LCP1, LEF1, LGALS1, LIME1, LPXN, LRRFIP1, LSP1, LTB, LYST, MSN, MT2A, MYL12B, MYL6, MYO1F, MYO1G, NACA, NAP1L1, NELL2, NFATC2, NHERF1, NIBAN1, NIN, NKG7, NOP53, NOSIP, OPTN, PARK7, PARP1, PDIA6, PFDN5, PFN1, PIK3IP1, PLAAT4, PLEK, PPP1CA, PPP1R18, PRF1, PRKCB, PRKCH, PSMA2, PSMA4, PSMA7, PSMB10, PSMB2, PSMB3, PSMB4, PSMB8, PSMB9, PSMD8, PSME1, PSME2, PTPN18, PTPRC, PTPRCAP, PXN, PYHIN1, RAB27A, RAB29, RAB37, RAC2, REEP5, RGS1, RHOA, RNF213, ROCK1, RPL10, RPL10A, RPL11, RPL12, RPL13, RPL14, RPL15, RPL18, RPL18A, RPL19, RPL22, RPL23, RPL23A, RPL24, RPL26, RPL27, RPL27A, RPL28, RPL29, RPL3, RPL30, RPL31, RPL32, RPL34, RPL35, RPL35A, RPL36, RPL37, RPL37A, RPL38, RPL4, RPL5, RPL6, RPL7, RPL7A, RPL8, RPL9, RPLP0, RPLP1, RPLP2, RPS10, RPS12, RPS13, RPS14, RPS15, RPS16, RPS18, RPS19, RPS2, RPS20, RPS21, RPS23, RPS25, RPS27, RPS27A, RPS28, RPS29, RPS3, RPS3A, RPS4X, RPS5, RPS6, RPS7, RPS8, RPS9, RPSA, RPSA2, S100A4, SAMD3, SARAF, SASH3, SATB1, SCP2, SELL, SERPINB9, SH2D1A, SH3BGRL3, SH3BP1, SH3BP5, SH3KBP1, SLAMF6, SLAMF7, SMC4, SORL1, SPOCK2, SRGN, SSBP4, STAT1, STK17A, SUB1, SYNE1, TAP1, TAP2, TAPBP, TCF7, TENT5C, TIGIT, TLN1, TMEM123, TMSB4X, TOB1, TOMM7, TPT1, TRAPPC1, TUBA1B, TUBB, TXNIP, UBB, UBE2L6, UCP2, VCP, WDR1, WNK1, YWHAZ, ZFP36L2

Column: 41467_2021_21928_MOESM4_ESM.xlsx-MAIT_FIGURE_2-GeneSymbol
Genes (115): ADGRG1, ALOX5AP, AQP3, ARL4C, B4GALT1, BHLHE40, BTG1, BTG2, C12orf57, CASP1, CCND2, CD69, CD8B, CD96, CEBPD, CERK, COTL1, CRIP1, CXCR4, DDIT4, DPP4, DUSP1, DUSP2, EFCAB14, EHD1, ELK3, EML4, FGFBP2, FKBP11, FOS, FOXP1, FYB1, GBP5, GLRX, GNLY, GPR171, GPR65, GSTP1, GZMA, GZMB, GZMH, GZMK, HMGB2, HOPX, ID2, IKZF2, IL18RAP, IL7R, ITGA4, ITK, JAML, JUN, KLF2, KLRB1, KLRD1, KLRG1, LAT, LDHB, LEF1, LGALS1, LST1, LTB, LYAR, MAF, MGAT4A, MT2A, MYBL1, NCR3, NEK7, NELL2, NFKBIA, NFKBIZ, NR1D2, NR4A2, NRIP1, PARP8, PBXIP1, PDCD4, PDE4D, PHACTR2, PIP4K2A, PPP1R15A, PRDM1, PRF1, PRNP, PTMA, RBMS1, RGS10, RGS2, RORA, RPS6KA3, S100A4, SATB1, SELL, SERBP1, SLC2A3, SLC4A10, SPCS3, SPOCK2, SRGN, STOM, SYNE2, TAB2, TC2N, TENT5C, TMED10, TMSB10, TNFAIP3, TNFAIP8, TOB1, XBP1, ZFP36, ZFP36L1, ZFP36L2, ZNF331

Column: 41467_2021_21928_MOESM4_ESM.xlsx-DE_FIGURE_2_CD-CLUSTER_NAIVE_R_VS_NR
Genes (130): ADGRE5, ALOX5AP, ANXA1, ARL4C, ARPC5, ATP8B2, BCLAF1, BHLHE40, BPGM, BPTF, BTG1, BTG2, C16orf54, CCNL1, CD27, CD3G, CD5, CD8A, CEBPD, CMC1, CREM, CRIP1, CXCR4, DDX3Y, DUSP1, EEF1A1, EIF1, EIF5, ERAP2, FCGR3A, FCMR, FGFBP2, FOS, FTH1, GADD45B, GATA3, GCC2, GIMAP7, GNLY, GZMB, GZMH, H3-3B, HSPA5, IER5, IFITM1, IL32, IL7R, IRS2, ITM2A, JMJD6, JUN, JUNB, JUND, KLF2, KLF6, KLRD1, LDHA, LDLRAP1, LPAR6, LY6E, METRNL, MIDN, MT2A, MYADM, MYL12A, NFKBIA, NKG7, NR4A2, P2RY8, PIM1, PLP2, PPIG, PPP1R15A, PPP1R16B, PRDM1, PRF1, PRPF38B, PTGER4, PTPRC, RBM38, RESF1, RFLNB, RGCC, RNF125, RPL10, RPL13, RPL28, RPL3, RPL37A, RPL38, RPL41, RPL6, RPL8, RPS11, RPS12, RPS2, RPS20, RPS26, RPS29, RPS4X, RPS4Y1, RPS5, RPS6, RUNX3, S100A10, S100A4, SATB1, SELL, SIK1, SLC2A3, SMDT1, SPOCK2, SRGN, SRP14, SRSF11, SRSF2, SRSF7, STAT1, TAGLN2, TCF7, TENT5C, TNFAIP3, TSC22D3, TXNIP, UBC, YPEL5, ZC3H13, ZFP36, ZFP36L1, ZNF331

Column: 41467_2021_21928_MOESM4_ESM.xlsx-DE_FIGURE_2_CD-CLUSTER_NAIVE_R_VS_NR_1
Genes (133): ACTB, ACTG1, ADGRE5, ANKRD12, ANXA1, ARID5A, ARL4C, BIRC3, BPGM, BTG1, BTN3A2, C12orf57, CCR7, CD27, CD48, CD52, CD55, CD6, CD69, CD8A, CD8B, CD99, CEBPB, CLEC2D, CMC1, CRIP1, CXCR4, DDIT4, DDX3Y, DUSP1, DUSP2, DYNLT1, EEF1A1, ELF1, ERAP2, FAM107B, FGFBP2, FKBP11, FOS, FOSB, FTH1, G3BP2, GABARAPL1, GBP5, GNLY, GUK1, GZMB, GZMH, ID2, IFITM1, IL2RG, IL32, IL6ST, JUN, JUND, KLF2, KLF6, KLRD1, KLRG1, KRTCAP2, LYST, MATR3, MDH2, METRNL, MGAT4A, MYBL1, NFKBIA, PAXX, PDCD4, PIK3IP1, PIK3R1, PRDM1, PRF1, RAC2, RBM3, RESF1, RFLNB, RGCC, RIOK3, RNF125, RNF138, RPL10, RPL10A, RPL13, RPL28, RPL29, RPL3, RPL36, RPL41, RPL6, RPL8, RPLP0, RPS11, RPS12, RPS18, RPS2, RPS20, RPS26, RPS28, RPS29, RPS4X, RPS4Y1, RPS5, RPS6, RSRP1, RUNX3, S100A10, S100A4, S1PR1, SARAF, SF3B1, SIGIRR, SPOCK2, SPON2, SRGN, STK17A, TAGLN2, TC2N, TCF7, TENT5C, TGFBR2, THEMIS2, TMC6, TNFAIP3, TSC22D3, TSPO, TUBA4A, VAMP2, VIM, ZAP70, ZC3H13, ZFP36, ZFP36L2
